Paper: PMC11512600
Source: Rummagene, which extracts columns of genes from supplementary tables. Genes are given as human symbols even where the study used another organism, and not in the table's order.

Column: CLT2-14-e70007-s003.pdf-0-Gene
Genes (8): CD14, CD163, CD274, CD80, FOXP3, GATA3, RORC, TBX21
